Paper: PMC8428223
Source: Rummagene, which extracts columns of genes from supplementary tables. Genes are given as human symbols even where the study used another organism, and not in the table's order.

Column: cancers-13-04255.nxml--Targeting_Strategy
Genes (6): CD163, ENTPD1, CD40, NT5E, NFKB1, MSR1
